Paper: PMC8806575
Source: Rummagene, which extracts columns of genes from supplementary tables. Genes are given as human symbols even where the study used another organism, and not in the table's order.

Column: KBIE_12_1974646.nxml--Gene_Symbol
Caption: co-expression genes in TCGA bladder cancer transcriptome data were obtained through uclcan online website (**Table 2**)  The co-expressed genes with OTX1 in BCAC009501.4RP11-465I4.2ERMNC11orf16RBM38METTL13MGAT5FGF12RP11-65M17.3TMEM5AC019118.3RP11-210M15.1
Genes (7): C11orf16, ERMN, FGF12, METTL13, MGAT5, RBM38, RXYLT1
